Paper: PMC10545410
Source: Rummagene, which extracts columns of genes from supplementary tables. Genes are given as human symbols even where the study used another organism, and not in the table's order.

Column: hc9-7-e0277-s001.docx-0-Gene_name
Caption: SUPPLEMENTARY MATERIAL
Genes (8): ABAT, ACSL1, AHSG, CCDC22, G0S2, GAPDH, KDM6B, SLC22A3

Column: hc9-7-e0277-s001.docx-1-Name
Caption: SUPPLEMENTARY MATERIAL
Genes (5): ACSL1, G0S2, GAPDH, KDM6B, PNPLA2

Column: hc9-7-e0277-s001.docx-4-Gene
Caption: SUPPLEMENTARY MATERIAL
Genes (25): ABAT, ACSL1, AHSG, ALCAM, ASGR1, CCDC22, CDO1, CHAC1, DDAH1, G0S2, GTSF1, HACD1, HLF, IFT27, LRATD2, MYH4, NOVA1, RAB39B, SALL1, SLC22A3, STAMBPL1, TMEM45B, UBQLN2, UGT2B4, ZIC2
